Paper: PMC5877319
Source: Rummagene, which extracts columns of genes from supplementary tables. Genes are given as human symbols even where the study used another organism, and not in the table's order.

Column: v1.xml-Table_1-Gene_Symbol_Alias
Genes (24): VCAM1 CCL2 HIF1A VWF TNF HP TF MMP2 GRN GH1 UMOD IGF1 EGF ADIPOQ IFNG FGF23 IL6 RBP4 NPHS1 KL MMP7 NPPB COL4A1 IL10
